Paper: PMC10638786
Gene lists read by software from the paper's tables and supplementary files (Rummagene). Names were converted to human gene symbols, whatever the organism studied; row order is not kept.

Column: 13148_2023_Article_1594.nxml--Gene
Caption: At the age of 1**2**  CpG sites significantly associated (p < 1 × 10–5) with pubertal development scale (PDS) and pubertal age (PA)C7orf20APITD1UCHL1GFI1PTPRGHLA-DQA2OR5A1C9orf98DEPDC1THPOGLI3XYLBHMGN3SPAG1LOC387647ACSL3CBX8CHGALOC653566NAV1NTRK1TSSC4FN3KPTP4A3FAM190BCOL11A2GLI2TBX4UHRF1LMNAZNF516FASSERPINA10COMMD3ADCY8TFF2CCDC80SHPRHTULP4EGFLAM
Genes (37): PTPRG, TBX4, TFF2, UCHL1, CBX8, HMGN3, ZNF516, NTRK1, GLI2, COL11A2, FN3K, DEPDC1, XYLB, LMNA, TULP4, UHRF1, TSSC4, HLA-DQA2, OR5A1, SHPRH, GET4, EGFLAM, SPAG1, CCDC80, CHGA, SERPINA10, THPO, COMMD3, ACSL3, FAS, GFI1, AK8, CCSER2, NAV1, ADCY8, GLI3, PTP4A3

Column: 13148_2023_1594_MOESM3_ESM.xlsx-Table_S6-Unnamed_8
Caption: Finnish twins with sample sizes stratified by the array platforms shown in Additional file **3**  Additional file 3. Table S1. Sample sizes and final numbers of complete twin pairs included in 450K and EPIC platforms for EWAS designs on PDS and PA. Table S2. Details on univariate twin modelling results on the 14 CpG sites. The estimates for total phenotypic variance and mean, as well as the coefficients of the covariates (age and sex), are shown. Table S3. Individual associations and within-twin pair methylation differences of the 58 CpG sites identified in the EWAS. Table S4. Results of qualitative and quantitative sex differences for omnibus tests and specific parameters on CpG sites. Table S5. CpG sites associated with pubertal development scale (PDS) with a standardised effect size > |0.13| stratified by the model. Table S6. CpG sites associated with pubertal age (PA) in males or females with a standardised effect size > |0.13|. Table S7. CpG sites associated with pubertal development scale (PDS) or pubertal age (PA) with a standardised effect size > |0.13| enriched in canonical pathways from the Ingenuity Pathway Analysis. Table S8. CpG sites associated with pubertal development scale (PDS) or pubertal age (PA) with a standardised effect size > |0.13| enriched in diseases and functions from the Ingenuity Pathway Analysis. Table S9. IPA results on meQTLs (p < 5 x 10-8) of CpG sites associated with pubertal development scale (PDS) or pubertal age (PA). Both the Ingenuity Canonical pathways and diseases/functions annotations are included
Genes (245): LIPA, ANKRD53, XRCC3, PAX9, BNIP2, LANCL1, CTBP2, CELF2, SHISA6, ST8SIA4, MCF2L, ITPRIP, CACNA1H, ZNF649, IPO13, SLC2A1, FIGN, PRKCZ, RNF130, MSX1, ZNF418, SDK1, EDNRB, ASH2L, TMEM214, MAML3, ZNF57, TFB1M, SUSD4, SNX8, FUZ, TRHDE, POU2F1, MYO3A, FMN2, FRAT1, PANX2, NCK2, LHX6, SLC45A4, DUSP16, RPL23A, H2AC21, PHLDA2, PIGV, KIF2B, CCN2, CCR1, SMURF1, NFIX, PLSCR3, PRR12, ZBTB46, HHAT, CHCHD6, PCDH7, STX5, GLB1L2, ROR2, TULP2, TSBP1, EFCAB11, CFAP58, ZDHHC14, IFT81, NR4A3, RAB33B, ADARB2, SRRM1, TULP4, GNPAT, IKZF3, ABTB2, DNAJB14, STAT3, BAK1, RBFOX3, BEST4, ADTRP, NCKAP1, HACD3, PRDM5, FKBP11, U2AF1L4, BCAR1, RGS20, BSCL2, PLCG2, LRRC57, ING5, TRIB1, MTRF1, AGAP1, MSTO1, CPSF4L, USP46, STK32C, MACIR, CPNE1, ERCC2, LGALS1, RASA3, EPB41L2, HCN4, TMEM51, GJB3, APBA2, PTPRN2, PLIN2, IRGQ, WWP2, WDR87, KLHL28, KANSL1L, LOC728743, FXR1, ZSCAN12, IER5, CMTM7, SACK1E, PARD6A, RHOT1, DNAH17, ORC2, TERT, NDUFC2, HDAC4, CHDH, TSSC4, MAD1L1, DIP2C, F2, JSRP1, TAF7, PANK4, PCSK5, LPIN1, TBCD, PLEKHA5, TRAPPC9, FOXO3, GALNT9, CDKAL1, TSN, RPS6KA2, ZNF300, WIPI2, CLEC16A, LRRC15, MATCAP2, LHX1, RNF10, MARVELD1, AIFM2, PFKFB3, ANK1, CBX7, EBF4, MINK1, EGFLAM, IGDCC3, RCSD1, ADNP2, CFAP57, RAB43, SMPD3, B3GAT3, NPHP4, AP2S1, ADCK5, DUSP1, HGD, RAB11FIP3, SLC6A19, IFT140, C1orf52, ZNF500, ATG5, NFE2, SLC9A3, HSD17B2, ZNF473, LRMDA, BRD2, BSPH1, SPEG, CEP104, KCNK2, HTR2A, TMEM222, IGSF3, SCGB1D4, PBX2, ANKRD30B, EPHB2, FLOT1, SCN1B, RPS7, BRF1, BNC1, RPL5, ZNF317, DNAI2, DLG4, MYO10, SLC35F3, TCERG1L, NUP214, OPA3, SUDS3, BLCAP, FOXJ3, IL15RA, EPB41L4A, HIVEP3, IL17C, FBXO31, TPO, RAB5A, ZNF577, C1orf105, RWDD2B, ZNF589, HGSNAT, CCDC3, KCNT1, COL11A2, NR4A2, FBXO9, PLD5, HARS2, HEPN1, TTYH1, LAT2, LIM2, SYT4, DUSP6, GPR78, CIZ1, MOCS1, GCLM, ATP13A2, CDK5RAP1, ALG14, KDM4C
